Paper: PMC11047486
Source: Rummagene, which extracts columns of genes from supplementary tables. Genes are given as human symbols even where the study used another organism, and not in the table's order.

Column: antioxidants-13-00445.nxml-Table_1-Target_Gene
Genes (10): CAT, CD40, CD80, CD86, GAPDH, GSR, HMOX1, IKBKB, NQO1, SOD1
